Paper: PMC13755602 (part 1 of 3)
Gene lists read by software from the paper's tables and supplementary files (Rummagene). Names were converted to human gene symbols, whatever the organism studied; row order is not kept.

Column: mmc1.pdf-6-IFNA1
Genes (5): IFNA2 IFNA4 IFNA6 IFNA5 IFNA7

Column: mmc3.xlsx-DEGs_IIM-Table_S2_Data_quality_DEG_and_GO_analysis_of_spatial_transcriptomics
Genes (533): MX1 LGALS9 POMT2 IGFBP2 RTP4 PLSCR1 BLOC1S3 SP110 SYT11 EPSTI1 DGKA CALML6 TES SRGN RGS14 NPTX2 SFRP2 E2F3 IDH1 VWA1 RELL1 NOG PIM3 CD68 DHCR24 NECTIN2 FAM240C TMEM192 CHST11 IFI44 THEMIS2 CATSPERG MARK1 RARB SPOCK1 SERPINB9 BMP6 SESN2 SAMHD1 UAP1L1 LIMD2 IGFBP7 DYNC1I1 SETD9 DNAJC12 DOC2B PDK4 GBP3 GNG10 CGREF1 HMOX1 SEMA6B CD300A MYO1B PKP2 TMEM256 SLC15A3 IDI2 BEX3 TAPBP EFNA1 ROBO4 ZNF366 RAB6B PIK3AP1 TNNT2 ZBTB43 CCDC194 IMMP1L APOBR CTHRC1 COX4I2 C1QA NOL4L ENPP5 PLEK C2CD2 TNFSF13B HES6 PECAM1 ADAMTS7 SERPINE1 DTX3L WWC2 LOXL2 COXFA4L2 GPX8 SPRY4 RIGI AIF1 ALOX5 COL1A1 CXCR4 ODF2 RHOC CDYL2 PPM1M LILRB2 MS4A6A COL4A1 TCIM SLPI MUSK ALDH1A1 CD209 TOGARAM2 VDR CLSTN3 TAP2 GPT2 AKR1C3 LY6E GDF11 KCNE4 RASIP1 PI4K2B SH2B3 SP100 B2M IL3RA CCDC71L VASP MT1E WIPI1 CCDC80 GBP4 SPI1 HES4 ADAMTSL2 ITGB2 SIGLEC1 PCK2 ALDH1B1 ZNF385A MYOZ2 PPCS MYL11 GIMAP4 GNG11 HTATIP2 VASH1 ABRACL SNX11 MCUB FAM162B PIP4K2A RSAD2 TRANK1 CHRND KCNAB2 HERC5 CYTH4 TBC1D9 AKR1C2 TNC MYD88 CLDN5 TRIM14 LBP HERC6 DHX58 TRIB3 SCN4B CHST1 NMI DIO2 CHRDL2 GBP1 MYO1D IRF7 ADAP2 OLFML2B PARP12 PRUNE2 AKR1B15 MDK IKBIP COL5A2 GPSM3 ZBP1 NINJ2 THY1 THBS4 MAP3K9 ATP2A1 C2 VCAM1 ABI3 APOBEC3G TMEM255B GPRASP2 IFI44L CHRNA1 FCGR3A RAB29 IFI27 OAS3 MYH1 FICD GSTO1 PKN3 HK2 PPP1R18 G6PD ANKRD2 CMPK2 ERAP2 MORN4 NFIL3 FADS3 ST8SIA5 RTN3 PLEKHA4 LAP3 UPP1 BAIAP2 SAT1 ALDH1A3 GSDME TGM2 NUPR1 NBDY TNNI2 FERMT3 TCEAL8 APOL6 SLC50A1 MX2 ETV5 COL3A1 SHISA5 HELZ2 SHFL CASP4 BTN3A2 ARMCX2 STC2 CLEC2B OAS2 IFI35 PPP1R14A TCEAL9 CDK6 DOK2 IFITM3 PTPRJ STK10 PLEKHG3 KLHL34 PDGFB MVB12A AGPAT4 ITGA10 TIGAR TRIM22 ZNF415 PHLDA1 GLRX IFIH1 MT2A SH3PXD2B NANS ARHGEF17 RAB20 ATP1A1 DDN DENND10 MYOF ASPN MSC EIF4EBP1 IFIT3 CLIC1 MAOA AGER ME2 BID LPAR6 CFB CDK18 OXCT1 UCHL1 MICALL2 GSDMD BDH1 MYH10 LYN CXCL10 PPP1R16B NMRAL1 LHFPL2 SHKBP1 SYDE1 B4GALT5 WARS1 MYH3 DLL4 COL18A1 MMP19 MYBPH LOX IFIT1 EDNRB KCNB1 IDO1 HPCAL1 ZNF254 ERG PAG1 IFITM1 FGD2 SCO2 NEDD9 NYAP2 TCN2 PARP9 TUBA1C ATP1B3 EVA1B BTN3A3 C1orf198 EDN1 ARHGAP9 N4BP3 ARF3 TNFRSF1B SEL1L3 CXCL11 NES S100A9 SH3BGRL TTC39A CPM ELF4 SPEGNB NGFR IFI6 NLRC5 VGLL3 TIE1 TDRD7 PLA1A GIMAP7 RASD1 MXRA5 IFI16 DLK1 MECOM TFPI2 ACSL5 CARD6 E2F8 PSMB8 BAK1 RASSF2 LAYN DGKG TMT1B APLN TARS1 MCTP1 BATF2 PSMB9 RAB13 RGS16 FAM43A APEX2 PLA2G2A NFATC4 CMTM8 SLC38A1 FMN1 CASP8 PLAU CNKSR3 MLLT11 RAPGEF5 APOL2 ACLY HBB TM4SF1 CRYM ZNF697 NCOA7 ADAMTS12 GPR4 CCL2 ZFP90 MEIS3 PTRH1 ATF3 PRICKLE2 NQO1 ZNF556 HSPA5 CDC42EP5 TNFAIP3 TRAF4 ARHGAP25 KCNJ8 CHMP5 ISG15 GOLM1 LCP2 TNFSF10 BACE2 TNNT3 OCIAD2 RASGRF2 SERPINA3 DDX60 NPR3 EML2 PLAAT4 PDLIM4 ATP9A NCF4 STAT1 TRIM5 SRPX XAF1 SPIRE1 MRLN LRRN1 SAMD9 TRIM16 GPX3 SMAP2 DDX60L HCLS1 TLE3 THBS1 OAS1 UBE2L6 MPV17L2 GNG5 CISH TMSB10 GJC1 QPRT DNALI1 CES4A LGALS3BP KDR SLC2A1 DDIT3 MYBPC2 EPHB3 SLC9A1 HIP1R PARP10 TMEM59L TYROBP BGN CXCL16 ERO1A UNC93B1 BAZ1A TNNC2 HBA2 ZC3HAV1 IRF9 OASL DEMA1 TYMP GPSM2 GUCY1B1 SGIP1 CD163 AGTRAP CHIC1 BICD1 RGS3 PKP1 CHAC1 BST2 IER5L MLKL LAPTM5 CIMAP1B SMAGP CRYBG1 MAFF POSTN KCTD15 MMRN2 PXDN PLIN5 EHD4 CENPN SMCO4 NPR1 TYRP1 IFIT2 RNF207 C1QC LDHB C11orf96 MS4A4A SELENOS IRX5 AGRN PDLIM1 LAD1 DOCK8 CDKN2C PARP14 CAV1 PLAUR C1QB TRIM21 COL4A2 ISG20 SUSD2 APOL1 VANGL1 ZNFX1 LAMA5 TPM1 CAPN6 LRRC23 NRROS CD109 SF3A3 TRADD USP18 CPPED1 NHERF1 TAP1 ICMT GGT5 PACRG EIF2AK2

Column: mmc3.xlsx-DEGs_DM-Table_S2_Data_quality_DEG_and_GO_analysis_of_spatial_transcriptomics
Genes (544): SLC15A3 MRM1 CASP8 NCF4 CDKN2C BATF2 MORN4 JPT1 DYNC1I1 GHITM IL3RA SLA NDUFC2 PIM3 CD68 GOLM1 NMRAL1 TNFRSF1B NRROS PLAAT4 MLKL CTSD CPPED1 SIX5 DENND10 STX11 SDSL MS4A4A PARP10 COL5A2 HERC5 CRYM SH2B3 SFRP4 ABI3 SHISA5 GCNT2 EIF1AY DDN ACSL5 SNX11 CC2D2A TNFSF10 EIF2AK2 APOL2 CCL8 FGD2 LMNB1 NINJ2 PSD4 RASSF2 TNC SKP2 TSEN15 KIAA1755 DDX3Y PIK3AP1 COL1A1 CHAC1 IRF9 SP110 KCNAB2 CD79B SAMD9 TRIM25 UBE2L6 NFIL3 PSME2 N4BP3 TWF2 TNFRSF10B HSPA5 COL4A1 CORO1A UPP1 PTPRJ LDHB ME2 SPAG7 MAP3K9 TYW2 BGN HK2 HMOX1 SHISA2 LUM IFI6 PARP12 GNG5 DLL4 FADS3 MMRN2 RARB TGM2 C1QB LBP MYH1 B2M FKBPL TYROBP SPOPL LAD1 ASPN NIPAL3 GNG11 PI4K2B GIMAP4 CARD6 CKAP2 MYH3 PRKCA FAM240C CLEC2B MDK TAP2 MYBPH ENPP5 NANS SETD9 C2 ST8SIA5 IDO1 DDIT3 IRX5 FAM43A FSIP1 VCAM1 XRCC4 GPX8 BAZ1A ATP2A1 TOGARAM2 CERCAM RPH3AL INHBE ARMCX2 NMI NCF2 TRIM16 STAT1 CLSTN3 PDGFB HBA2 OAS3 CCDC80 MYL11 SERPINE1 OAS1 PRMT5 BTN3A1 RAB20 NLRC5 HBB MMP11 DDX60L GBP4 BACE2 TCN2 CTHRC1 CNPY3 CAPN8 PSMB9 PPFIA4 MARK4 RNASEL TRAPPC6A PTRH1 PPP1R26 SHFL RIGI SPEGNB CHCHD1 DNAJC12 MOV10 MYOZ2 SECTM1 RTP4 CADM4 MLLT11 TRIM21 UCHL1 COTL1 PPM1K THBS4 DLK1 OCIAD2 GPT2 FPR3 MAFF PPM1M SESN2 PSMB8 UNC93B1 SEMA6B BST2 MICALL2 SCGB1D2 IGFBP2 CDC42EP5 POLD4 BEX3 LILRB2 GLRX5 RELL1 C14orf180 ASPH TXNDC17 ALDH1A1 TFPI2 STK10 DNALI1 ELF4 DHCR24 TPM1 CREB3L2 CXCL16 OASL WWC2 ABRACL LRRC23 FAM167B ZNF366 GPSM2 IFITM3 MCUB C1QC GCDH LAMA5 MYD88 RGS14 RAB13 TOR4A FCGR3A RHBDF2 PAIP2B CD163 HMGB2 PDLIM1 CNKSR3 SELENBP1 GIMAP1 RMI2 SASH3 DPM3 WARS1 IDI2 IFI44L PLSCR1 SLPI AIF1 COL3A1 MT2A MYBPC2 CISH TIE1 RSAD2 MNDA AGRN PIP4K2A IFIH1 TCIM ZNF415 TRIM11 AKR1C3 DDX60 ARHGAP9 SLC38A1 IFI35 RGS11 DOK2 THY1 ZNF254 KDM5D TACC3 CCND3 THEMIS2 TMEM88 GBP3 PLIN5 LCP2 APOBEC3G LGALS3BP DOCK8 CD74 CAPZA1 CTF1 MYH10 KLHL34 HTATIP2 RNF187 IFITM1 CATSPERG TRANK1 ZNF428 DCXR TRAFD1 PRKAR1B MPEG1 TDRD7 SELENOS SCN2B OXCT1 CHMP5 MT1E CHRDL2 CRYBG1 ITGB6 RAPGEF5 BTN3A2 CXCL10 LYN BICD1 PARP14 NHERF1 TNNT2 PLAU SMCO4 CES4A NDUFA13 PCK2 ST6GALNAC4 CASP4 CLIC1 IFI27 QPRT LAP3 NOL4L CALML6 PLEKHA4 SPOCK1 CXCL11 KLHDC8B CYTH4 BTN3A3 EPHB3 FAM107A ERG GSDMD APOL6 SERPINB9 TNNT3 TMEM256 SCO2 FCN3 APLN GNG10 TST NEDD9 DHX58 ARHGEF15 CCL2 S100A9 ARHGAP25 NBDY GDF15 BDNF CD209 HELZ2 TUBA1C POSTN ZNF419 BLOC1S3 IFIT2 USP18 SPI1 ISG20 OAS2 TMSB10 RALB ZNF556 MS4A6A SPOCK2 CGAS PTPN11 GBP1 SYN2 EPSTI1 ADAMTSL2 WIPI1 RNF207 TTC39A IKBIP RASIP1 IMMP1L PLA2G4F ZNFX1 ZNF770 ATP5IF1 ADAP2 SIGLEC1 AKR1C2 ATF3 MXRA5 CAPN6 CAPN5 ALDH1B1 SNCA SCN4B TARS1 LIMD2 LGALS9 PKP2 RGS3 CIMAP1B C1QA GIMAP2 TAPBP NYAP2 COX4I2 CD14 LAYN PLAUR ZC3HAV1 PTN GPR4 MECOM DGKG PADI2 PDCD1LG2 GRIA1 AGER DEMA1 ARHGDIG CREB3L1 G6PD SERF2 PDK4 POLR1H LAIR1 PGAP6 MX1 GPRASP2 TYMP TNFSF13B SPIRE1 TRADD MYH14 MIMS2 TNFRSF12A ROBO4 TCEAL8 SP100 FERMT3 HES4 DTX3L VDR NGFR APOBR PARP9 MEST PPCS IFIT1 CMPK2 GLRX2 CDK18 ZBP1 KCNB1 DIO2 SCD SHKBP1 HERC6 GATA3 MPV17L2 KRT80 TIMELESS PHF11 TNNC2 TNFRSF25 TAP1 ISG15 CHRNA1 TRIM5 MAOA NT5E GLT1D1 RNASE1 RBCK1 CA8 BAIAP2 RNF213 YDJC FAM177A1 ADAR TRIB3 APOL1 MVB12A TRIM14 LOXL2 LY6E PXDN SAMHD1 CCL5 MARCKS LPAR6 MX2 SLC9A1 E2F8 WAS GDF11 ANKRD2 TRIM69 XAF1 PLEK TLE1 TRIM22 EML2 ACLY TMEM192 CGREF1 VASP GSDME PFKFB3 AGTRAP SAT1 CD53 MUSTN1 TMEM40 MMP19 TIAM2 CLDN5 PPP1R14A BAK1 MYL6B BDH1 CHIC1 TMT1B UBA7 UTY CFB CCDC194 RASGRF2 EGR1 NECTIN2 TNNI2 DOC2B CD1D CHLSN TBC1D9 CD300A CHST1 FMC1 CDK6 IRF7 STOX2

Column: mmc3.xlsx-DEGs_OM-Table_S2_Data_quality_DEG_and_GO_analysis_of_spatial_transcriptomics
Genes (461): ATP9A NUDT15 ST6GAL1 NBDY SLITRK4 VCAM1 THY1 IFIT3 ETV5 ABLIM3 BAIAP2 RSAD2 ZDHHC1 BOLA3 ATOX1 LAP3 FAM240C ERG MARK1 LRRC23 SLPI SYDE1 ENPP5 BMP6 NLRC5 TM4SF1 TMEM255B HIP1R DACH1 TMEM59L GNG2 GSDME AKR1C2 TPM4 CRYBG1 RAPGEF5 ITGAV MKRN2OS NPTX2 ACTN1 TIMM8B TMEM91 MDK KCNJ8 OAS1 DOK2 INKA2 GPR4 MPV17L2 CDH5 IFI16 TMT1B VEGFC NINJ2 FAM43A BEX3 TRIM16 HHEX PI4K2B B2M VWA1 MYBPH SOD2 TIPE1 SMAGP NAP1L2 MBOAT2 GLRX CDK18 NOL4L RAB13 SMCO4 EML2 TMEM120A DLL4 ANKRD2 AGRN BGN FMO3 CLIC4 GNG11 UGGT2 SCGB1D2 IRF9 ATP2B2 NQO1 PLIN5 CISH TCEAL9 IFITM10 IL3RA ROBO4 ZNF697 SETD9 STAT1 TMEM192 MYH7 ICMT XAF1 MYO1B C11orf96 LDHB MLLT11 COL4A1 COX4I2 NECTIN2 ADGRL4 PRUNE2 TRIB3 HBA2 ADGRF5 PKP1 EPHA2 SIGLEC1 DIO2 BAK1 FTCDNL1 MYBPC2 DDN BOK GPSM3 TFPI2 BCL6B IDO1 ATF3 CNKSR3 LY6E S100A6 AGAP2 SH2B3 MARCKSL1 AGTRAP DYNC1I1 CAV1 THBS4 CPPED1 SRPX IER5L C1QA TMEM256 SELENOS ADAP2 INPP5J ITGA1 FXYD4 PAIP2B CENPN APLN NYAP2 HIC1 TBC1D9 HBB SERF2 APOD ADAMTS12 IDI2 TYRP1 FAM241A KCNB1 DENND10 IMMP1L HMOX1 THBS1 POLD4 GJC1 MAOA CMPK2 IFIH1 PDLIM1 IL10RB ARHGEF17 MECOM OAS3 TPM1 CDKN2C SPIRE1 CXCL16 PLA1A CDC42EP5 RGL3 TST IDH1 IFI44 SNAI3 IGFBP2 SMAD6 ME2 ZNF835 CC2D2A GOLM1 LIMD2 C2CD2 TGM2 HERC6 PRICKLE2 PLEKHG3 EHD2 MYH3 BST2 PITPNM1 CALD1 IFNAR2 RASSF2 BLOC1S3 EDN1 SCO2 RAB6B LBP MYL11 TMSB10 ISG15 DIPK2B TNNT2 TCEAL8 ANXA3 KCTD15 HMGCS2 FAM162B S100A9 TEAD2 LAMA5 GSTO1 EGFL7 CLIC1 RHOD TTC39A UPP1 KCNAB2 TUBA1C TCN2 PAG1 IFITM3 GNG10 PDGFB GPT2 MYH10 LRRN1 ALDH1A1 CTF1 CLEC2B PACRG MYH1 COL18A1 SRGN RELL1 CYBA SHFL SPEGNB IFI44L ZNF415 CLDN5 ITGB2 NEDD9 PKN3 VASH1 LCP2 WWC2 TNNI2 MMRN2 LACTB NPR1 IL18 EFNA1 FABP4 LOXL2 LOX EDNRB OAS2 RAB20 PECAM1 RNF207 MYO1D RYR3 MYD88 SH3BGRL2 CTHRC1 MCTP1 NPR3 CX3CL1 IRX5 CNN1 ADA2 STEAP4 ZFP90 SYT11 GUCY1A2 TNC AGMAT NFATC4 POMT2 CASP8 COXFA4L2 IGFBP7 SLC38A1 ST8SIA5 TMEM126A CCL2 APEX2 TRPV3 BTN3A2 CRYM MYL12A FADS3 EFEMP2 SLC41A1 TOGARAM2 GON7 PPP1R14A BDNF TMEM88 PDLIM2 PDK4 HSPB7 ASPN OXCT1 HK2 VGLL3 NES HPCAL1 MEOX1 SEL1L3 DEMA1 CHIC1 MFNG N4BP3 SERPINE1 ARHGAP25 TDRP PLAAT4 PLA2G4F SEMA6B MYH2 TAP2 RIPOR3 IFT25 ACTN3 RASGRF2 ISG20 MYH14 PLA2G2A VAMP8 CD93 TMEM74B ARMCX2 CALML6 SCN2B CD109 NID2 IFI35 SESN2 CYTH4 SPRY4 PSMB8 TCIM ACTA2 SHANK3 SCN4B NEURL1B TIE1 DNAJC12 PPP1R16B C1QB HOMER3 MT2A NMRAL1 SLC9A1 PKP2 KALRN LGALS9 PHACTR2 TNFRSF25 TNNT3 SLC50A1 CES4A MYOZ2 RGS3 DHCR24 DOC2B GGT5 PLEKHB1 KLHL34 RASIP1 ACSL5 PPCS PRXL2A BCO2 IFI6 SERPINA3 MX1 RBP1 HELZ2 GUCY1B1 MVB12A BDH1 TES RTN3 ITGA6 RHOC NRROS NHERF1 IGFN1 PKN1 QPRT TLE3 IFI27 PSMB9 SPOCK1 E2F8 HIGD1B VWF ALDH1B1 ATP1B3 ADAM15 HCLS1 BICD1 COPS9 PXDN SPAG16 CIMAP1B MIEN1 IGFBP3 TYMP NPPA ACAP1 MORN4 RSPO3 NRARP ABI3 ZNF254 GDF11 PTPRJ SAMD9L ACTG2 COL4A2 KDR MICALL2 IL31RA MAPK11 UBE2L6 TNNC2 GPX3 AGPAT4 PTRH1 AKR1C3 CDK6 ARHGEF15 TAP1 UCHL1 ATP2A1 VASP EPSTI1 STK10 GJA4 LAD1 BACE2 SLC15A3 NGFR PIM3 HTATIP2 VANGL1 BAZ1A

Column: mmc3.xlsx-GO_DOWN_DEGs_CADM-Unnamed_7
Genes (9): NOXA1 TNNI2 MYLK2 MYH2 PDK4 USP6 MYBPC2 CISH SHISA2

Column: mmc5.xlsx-DEGs_sMN_niche-Table_S4_DEGs_of_six_niche_types_and_proportion_of_niches_across_all_samples
Genes (92): UTY TNNT3 FLCN CYP7B1 COL14A1 TNNI2 ID4 SOX5 GPC6 THY1 PLEKHH2 MYH2 KLHL29 FOXC2 MMRN1 SCUBE2 KLHL25 ATOH8 TLE1 CLSTN2 MYBPC2 DOCK10 KDM5D BAHCC1 PDE3A MFAP2 FNDC1 ISG20L2 NPNT CDH6 EPPK1 PTGER3 KCNMB1 THSD7A FAT1 CPXM1 C7 PCOLCE2 TMEM150A DDX3Y GPC3 SULF1 MYH8 CLCN1 MRGPRF MFAP5 TLN2 MYL11 MYH1 CISH PI16 PLIN1 ACTN3 HOMEZ TIPARP MYL4 CALML6 TPM1 MATN2 ADAMTS6 TRO ENTPD1 COMP CHAD CNN1 ERBB3 MYOC SCARA3 JRK CSDC2 FAR2 MYRIP PXDNL IFIT2 CACNA1C CLDN11 GAS2L2 KCNAB1 MERTK RERGL GPNMB ACTG2 PRRX2 NFATC2 NTRK2 HSPA1B CCN3 GREM2 MEDAG NTRK3 CRHR2 EIF1AY

Column: mmc5.xlsx-DEGs_Type1_MN_niche-Table_S4_DEGs_of_six_niche_types_and_proportion_of_niches_across_all_samples
Genes (13): IL18 PVALB MYBPC2 MMRN1 EIF1AY CHGB GREM2 MYH7 HMGCS2 SPON1 TNNT3 NTRK2 TNNI2

Column: mmc5.xlsx-DEGs_EC_niche-Table_S4_DEGs_of_six_niche_types_and_proportion_of_niches_across_all_samples
Genes (2459): ZFP36L2 RAPGEF4 GATA6 SLCO3A1 MFAP4 NOTCH2 TPBG TCIM LRRC8A RASAL2 VMO1 MAFF MBOAT2 SHISA5 CFAP54 PLK3 SAA4 LIMA1 C1RL RPA4 RIN3 EPPK1 SOX4 TNFRSF1B MID1 CLEC3B MBNL3 TYRO3 WNT2B ZNF467 LHFPL2 EPB41L2 ENTPD2 PCSK1N SPHK1 PLEKHG5 CD72 TNRC18 GPR176 ZC3HAV1 REEP4 SH3KBP1 DENND2D TACC1 SH3BGRL PEBP4 MCF2L MYH9 VSIG2 NTN4 PRCP RGS19 QRICH2 SPATA13 CCNYL1 G6PD PYGB PTPRA CD40 TWIST2 FAM241A PDIA5 PLCE1 LY96 RIMS3 MAP6 NBDY HS3ST1 EBF4 GPNMB CASP10 MEIS2 CHN1 NFASC APOBEC3F PLD1 SMIM14 SOAT1 SH3BGRL2 PACC1 MMRN2 FCGR3A CDKL5 MMP11 CPNE2 NOVA2 NR1H3 GALNT15 CADM3 APOE PLPPR4 WDFY4 TSPAN5 MYO5C KCTD12 CPLX1 ATP8B3 IKBIP PTTG1IP SPI1 WIPF1 LDLRAD3 FADS1 FBXO17 TOR4A DPY19L3 ASRGL1 FANCI CCL14 NAV2 LIPA WFDC2 AVPR1A TDRP MEIS3 EIF5A2 WAS GMDS CCL2 RAMP2 SAMD9 TRIM14 ADAR HMG20B RNASE4 PGR SOX5 PSMB8 PDE10A PLPP2 APOBEC3D TONSL RAB6B RILPL2 EGLN2 GGH NKD1 CXCL16 SORBS2 HRH2 HNMT IRF7 VWF ARAP3 SLC43A3 CAMK2N1 STK38L ADAMTS4 CCN2 EDEM2 KLHL17 IGFBP4 CD74 EEIG2 SH3BP1 SLC1A5 SEC24D SLC15A3 TKT KIAA1614 IL1R1 ANGPTL4 CFL1 NLRC5 ZC3H12D CDC42EP2 FANCA ROBO4 C2 FPR3 CLEC1A STEAP4 RAB32 GUCY1B1 PAG1 BMX LBH CLDN23 LCA5 CBLN3 NICOL1 HIP1R SHANK3 CHRD SLC38A11 SLC37A3 SLC6A9 FGFR1 TRERF1 TEAD2 RHPN2 DDR2 HOXB4 FOXL1 ZSWIM6 GEM NLGN4X PXDN KCNAB1 PTX3 CNN1 ROBO1 AFAP1L2 SLCO4A1 TRIM5 EPHA2 TMEM119 SPON1 RNF112 COL25A1 SNX10 KCNA5 ADORA2A ST3GAL4 CD9 SPC24 CAV1 EDNRB CDC42EP4 NMNAT2 PPM1M RUNX1T1 OSMR SAP30 SEPTIN6 PDE5A AK4 GFOD2 DOCK5 COXFA4L2 TNFRSF11A SHB VASP ZNF521 LAMA5 AHNAK2 PEA15 SMAGP GNB5 MSX1 PRG4 RASGRF2 C5 DOK4 NT5DC2 ID3 TBC1D9 TTC8 PRR5L GIMAP8 CFAP36 CTSS TAMALIN TAP2 MYO1E RNF125 OLFML3 MRTFB RGL1 ARHGAP39 TSPAN9 COMP APOBR CLMP PRRT2 SRC TXNDC5 CAVIN3 ENAH SRPX BCAM ITGA2 MRC1 PRKD2 CIDEA S100A10 TP53I3 SPNS2 CLSTN2 AEBP1 CACNA1C HMGCLL1 MYO9B GHDC CCN1 STON1 HDGFL3 GUCY1A2 SPATA6L WSB1 PLEK BMP8B SEL1L3 CLHC1 FSTL4 MYOF ESAM PON2 LAMB2 ACER3 SAMHD1 AURKB ANXA1 GNAO1 PTPRJ LIN7A MAP3K12 SYTL2 SLC52A2 CTXN1 PCED1B TMEM255B GUCY1A1 BRD3OS FBLIM1 COL12A1 PRPSAP1 AJUBA ANTXR1 CNKSR3 PPARG CD200 PLXNB1 PLEKHG3 ARHGAP30 NEMP2 JCAD DENND5A CLU EGFL7 SPRED1 C19orf33 DGKB GLMP CBLN1 JCHAIN FOXF1 TLNRD1 HHEX RCN1 SLC19A3 FIBIN PLAGL1 BMAL2 KLF8 AFAP1 DSTN NFATC4 BACE2 ALKAL2 LMNB1 TPST1 STAT4 MARK1 CAMK1D CALD1 FAT1 TM4SF1 ADAMTS7 MYO1D SECTM1 CDK17 LYVE1 RELL2 IGFBP6 CCDC3 AGPAT4 SDCBP2 TRIM35 EMP1 VANGL1 RIPK3 LOX PDGFRB HILPDA PIK3CG LRRN3 P2RX7 PTMS VEGFC BCL2L1 ARPC1B ECE1 MS4A4A ADM PGRMC1 ADGRL3 ZMYND15 RAB35 FLT4 ZNF296 C1QTNF1 GADD45B SLFN11 TBC1D10A CNN2 CES1 GPX3 DNMT1 PRKAR2B GOLM1 SPACA9 CHMP4C SPIN1 CTHRC1 ADCY6 NYNRIN RFWD3 APCDD1 DHRS1 MYO10 NUAK1 CYYR1 RGS16 A4GALT NUMB GIMAP4 RHOC CGNL1 PERP ISYNA1 C2CD2 CRACR2A PLAC9 TMEM35B RENBP SESTD1 SCUBE3 EFHC1 LHFPL6 STX12 CRISPLD2 ANO2 MTMR11 TCF21 ENTPD3 MMP23B ZNF483 SLCO2B1 MFGE8 TYMP LOXL2 SULT1C4 DEFB124 IRF5 GIPC2 TBL1X TSPAN11 FAM162B RNF145 ADRA2C PPIB C3orf80 LPAR1 KIRREL1 STX1B TCF7L1 DBN1 STEAP2 CCDC71L EVA1B SAT1 ARHGEF25 LMOD1 CLEC12A P3H1 CNTNAP1 S100A3 RRBP1 PITPNM3 DGAT2 GNG12 TIAM1 FRMD4B LMNA NIPSNAP1 SNAPC2 TNFAIP8 NEURL1B SLC45A1 CD58 SSTR2 H1-5 MFAP2 MTHFD1L ZDHHC13 NUMBL ENC1 TCEAL9 PLSCR4 DZIP1L MYO6 PTCH2 ACTL10 TCTN2 MAPK13 PPM1F DTX1 RERGL CAV2 SVEP1 CCDC102A WDR76 ABCG2 CPT1A LRRC32 ZNF677 COL6A1 CSF2RB POFUT4 ZNF8 GNGT2 GPR162 CCND1 RELN ZNF366 TNFRSF8 GALNT10 NPNT EFS BTN2A2 TNS1 MCAM FABP4 MYADM CIDEC PTN SCD SIGIRR NECAP2 ZNF101 ROM1 GP1BB CD81 PDGFB THY1 MCUB FLNB DHH FHL5 MEGF6 STAT6 DSP HELZ2 CAPN5 UBE2C MFSD6 TAGAP HES4 ADAMTS10 PSMB9 MANSC1 MYLK MZB1 SLCO2A1 MAP4K2 TMEM44 SLC39A11 ROR1 GRN RCN3 UPK3A CALHM5 CDKL1 PINLYP GPR153 TIMP4 PRC1 PRRT1 CSRP2 SORBS3 IGFBP2 ARHGEF9 DOCK8 IL17RD INPP5D MYO1F SYT11 CDH11 TRIP6 KCTD17 RAB5C ATP11C CLMN GGT5 PNP METRNL ACSL5 DOCK2 PTGIS LRRC71 MAP2 ZNF503 FARP1 SLC68A1 EHD4 SERPINE2 GFPT2 MATN3 SULF2 PLK2 BOK MYO1C EHD2 ADAMTS12 CNRIP1 FAM110D FGD5 SEMA3F TCF4 GBP4 SOD3 LRATD2 KIF21B SASH3 RASGRP2 NFKBIZ PNMA1 NAALADL1 EPB41L1 PLD2 DUSP18 DOCK9 CLIC3 ETNK2 LASP1NB CLIP3 GPR68 ADRA2A SOCS3 PAWR ICAM2 SH3BGRL3 SNX33 CLDN15 ARHGAP29 IRAK3 TNFRSF10D ALDH1L2 KLF11 RAPGEF3 CMTM3 DAB2 TRARG1 GNB4 EBF1 NDRG1 TMEM229B PARVG DGKH BCR SLC66A3 SLC16A2 ACTN4 SRGAP1 CORO2A PPP1R16B OLFM1 IGFBP7 IL3RA LRRC3 CENPA PIGB IQCN ATP1A1 CRLF1 RASL12 RAMP3 PRAF2 POC1A DAPK1 SLFN12L PCDH18 TMC4 DMRT3 STXBP2 PTPRE APLNR PLS3 PAPPA2 CX3CL1 CBR3 FSCN1 PTGS1 PHF19 CAMKK2 SHE PDIA3 STARD13 EDN1 GPC6 MMD CAP1 ITGA9 CPE RBP7 ITGB6 SLC49A3 WNT6 AKR1E2 RIT1 TSPAN2 MMP28 KCTD21 SERPINA3 PLAT MXRA8 SIRPB2 RNASEL GPSM3 SNCAIP BATF3 C8orf58 SERPINB9 IGFBP3 AP1G2 ANXA4 CCN4 NHERF2 COL6A2 THSD1 TMED3 LYST ID4 NRROS PLCXD3 GPR161 HS6ST3 TNFRSF1A KIF3C DZIP1 SOWAHC SS18 EML4 HTRA1 MAP3K6 ETV6 OTOF CSF2RA UAP1L1 DDAH2 GPX8 RBP5 TES PRR11 CD53 FZD8 CIT TPGS2 C1QB PCP4L1 TSKU RANBP17 MPEG1 TDRD10 SEMA5A TMIGD3 LRMDA CBL ADGRG6 P3H3 MT1M GASK1A SQLE COL1A2 COL8A2 PGM2 PIEZO1 FOXC2 PLXND1 GCA SPATA2L TRIM34 EFNB2 H2AC8 PACSIN2 PALM2AKAP2 DPYSL2 TRIM62 HCLS1 TBXA2R TASP1 SEMA5B GIMAP6 KCTD10 WFDC1 PATL2 SCD5 SEZ6L2 CLDN5 LPAR2 SH3PXD2B SHTN1 TLR3 VIM S1PR3 WDR1 SARM1 INF2 LPIN3 ALPL NAGS NEDD9 PRELID3A ITGB2 XAF1 ABCB9 NIBAN2 IRAG1 NKD2 UBA7 COL27A1 FN1 ID1 SERPINH1 TNFRSF10A FAM124B NOS3 SARDH LOXL1 NUDT5 SCGB1D2 CTSZ ALPK1 TMEM176A ELOVL1 TUBA1A CD7 HOXB3 RABGAP1L CTNND1 CORO1C CA5B SLC35D2 CTSK LZTS1 STK4 CDS2 APOBEC3C MGST1 HDAC1 S100A16 TCIRG1 ITPKB FOXC1 MXRA7 BMP1 NRSN2 KCNK6 SIPA1 GALNT7 CHD3 ARHGAP45 BTN3A2 ZNF69 PARP4 CD209 PCNX2 NBEAL2 USP6NL CDC42EP5 SLC22A17 VSTM2L SASH1 MIS18BP1 HDAC7 VAV2 SYNGAP1 CALCRL LURAP1 LINGO1 CNPY4 MCTP1 PTGER3 WASF1 RPP25 THSD7A LRRC17 CLBA1 SH2B3 L1CAM TBX19 FJX1 CCL21 DOCK11 FOXM1 COL4A2 CASP8 TRNP1 CFAP251 DYNC2H1 PPP1R9B FST ENTPD7 SLC11A1 EMID1 CIMAP1B MECOM NGFR ECM2 OLFML1 ZC4H2 SPARC ABHD2 ATXN7L1 ASF1B THBS1 EPHX4 TRIB2 CLEC7A PCDH1 GPR137B CCM2L RAI14 COCH SLPI HOXD8 VWA1 CLSTN3 ITIH3 GCHFR MX1 CCNB2 NPHP4 EVC2 KIF3B HOXB7 PTPRG TMEM165 SPSB2 AGMAT NCF4 ATL1 DHRS13 LAIR1 PTK7 ATP10D CHST11 TTC7A SHF ACTA1 STK39 MANEA RAB31 SLX4IP BMP6 SEPTIN5 SLC25A22 MMP2 CPM NR2F1 PHLDB1 NID2 PPP1R12C TOP6BL RAB8B IFITM1 GRID1 THBS2 EPHB4 MKI67 FKBP10 GPSM1 PARVA NHERF1 ARHGEF10 MBOAT7 AHR TNC FBN1 DTX3 TNFSF13B GNAI1 PPP1R12A GLDN LCAT OCLN CARD6 GPR20 FCHSD2 ZNF385D GDF10 PHLDB2 SLC25A43 KLF4 SERP1 STUM OTUD7A TNFRSF14 MTMR12 LUZP1 SNCA ACOT7 CSDC2 MPZL2 CA3 ECSCR F10 DCLK1 PARD6G CDT1 ECRG4 PILRA PRKCD WDFY2 MYO15B NRCAM KRT7 CRIM1 SLC27A3 AGRN FGF18 ART4 EDNRA LRRC1 ARHGEF17 ADRA2B STK10 TMEM176B FADS3 ACCS SSBP4 ZFP36L1 BTG1 GAL3ST4 GJD3 CNPY3 GMCL1 SERINC5 MS4A7 NADK LBR NGF RASSF3 GLIPR2 ARHGEF19 NRXN2 ZBTB7C PLXDC2 CARHSP1 ADIRF HOXD3 EMILIN1 DGKE TBC1D10C SLC35F2 ATL3 HR MTMR2 DOC2B LDLR TET3 ZSCAN23 DUSP5 CEP295NL BST2 CLEC11A SUSD5 TMOD3 EGR3 DSEL ZSWIM4 FAS CDR2L SLC1A1 PAPSS1 ASAP2 GJC1 CYTH4 PDK3 CASP2 SPRING1 CLIC1 LRP8 TFPI MEX3B LGALS9 FLT3LG ZEB2 TMEM102 ARHGEF2 SYTL1 HELLS DUSP4 ARHGAP9 DIPK2B RUSC1 TUBB LDB2 GRIN2C MMP14 CD79A CC2D2A TMC6 CCNA2 OLFM2 IFITM3 REC8 MDK TGFBR3 TSLIG3C PAPPA STXBP1 CA8 LURAP1L EFHD1 PHLDA2 ATP2B4 ZWINT TMEM59L NPHP3 TLE3 PRDM16 MYL6 RDH11 MYO1G AQP1 GAB3 GRK5 APP MDFI NAALAD2 SFXN3 PLXNB2 BMP8A SYNE3 SPECC1 DKK3 XKR6 OR51E1 CDK20 CDH6 PCLAF TOX2 RASSF7 ORAI2 ITGA10 SRPX2 SLC2A13 EMX2 MAPK7 MFSD12 STMN3 CABLES1 TYMS TP53I11 SERPING1 GATA3 MTCL3 ARSJ FAM167B GALNT16 ACKR3 BCL6B GPER1 PRR3 ADAMTS18 TGFBI MYOC CNTRL CERCAM CDRT4 LMTK1 RAB13 PLA2G5 CDK6 LGI4 WTIP S100B EPS8L1 GALNS LENG9 LTBP4 ODF2 TNFSF13 ANG REM1 ARHGAP25 KANK2 POSTN MSN PHACTR1 ACVRL1 TFF3 LAMB1 FUOM PLEKHA5 WHRN SHISA3 NR2F2 THBS3 H2BC9 CYBRD1 FAM171B CAVIN2 ADA CCDC88C VAT1 RBMS3 TMEM273 MEFV NFKBID ADGRL4 RERG MX2 SLC30A4 DLG3 PRICKLE2 AOX1 PLEKHO2 PTPRK GIMAP5 CD84 DCHS1 APBB1IP AOC3 B3GNT2 TTYH3 GNAI2 XG SHFL PLEKHA7 MGAT3 PROCR TAGLN2 SYDE1 GAS2L3 ADAMTS9 COTL1 GRIA1 PCDH17 ARPC5 ITGA4 SLC38A10 PABIR2 PIP5K1C FZD4 LLGL2 COL8A1 OLFML2A RFTN2 ADIPOQ SLC35G2 PTGS2 LASP1 PLCD1 FOXP1 TRIM11 RGCC LEF1 NDRG4 NBEAL1 CPNE5 OSBPL5 EMILIN2 JADE2 ADAMTS6 CCDC80 HEG1 PLCG2 KIFC3 NMRAL1 LAMC1 SKI PLXDC1 LPIN2 CSRP1 IL16 CRYM CDC50B KDSR PWWP3A CHEK2 ARHGDIB DOCK10 RAPGEF5 PPP1R14A PTGFRN COX4I2 CRLF3 GRIK5 CFB MOV10 FXYD5 COL6A3 TGFB1 SHC2 TSPAN12 GIMAP2 TNS2 FAM91A1 LRRK1 OCA2 SEMA6A LILRB4 MAP3K11 DIPK1B LGALS3BP PLEKHH2 ARHGEF15 MPZL1 CCDC188 KAZN FMNL3 FGFR3 MYH10 IFI6 PSRC1 GRK3 LYL1 RIPK2 GCNT1 CACNA1H TMEM204 RANBP3L TIPE1 BMP5 SYTL4 GNG11 ERG MCM9 SEC14L2 KIAA0040 HPGDS RAB3D ATP8B2 IFI35 TGM2 MAP1A GBP3 NDN CALML4 CPS1 TRAF5 MYCT1 PGGHG TSPAN4 TOP2A ANPEP NTNG2 CRTC3 NTF3 PPP1R13L PLA1A ETV1 PLVAP ZMIZ1 CALHM2 CHST7 PDE9A HOXD4 NLRP1 VGLL4 FAM20A ELMO1 GLS CDR2 GJA5 ACTA2 SHROOM1 CEP164 LPCAT1 ITM2C DUSP6 ITIH5 HFE FMOD RNASE1 ARRB1 ADCY5 CAB39L TMEM243 WDR54 KLF7 CCDC24 CNTN4 ITGA5 RAB3IL1 B3GALT4 ARID3A TESC WIPF2 PRPH RSU1 LAMA3 RIN2 PITPNC1 ARHGAP20 SPINT2 CMTM8 NEGR1 SHOX2 GPC2 LRP1 DENND3 IFI27 ITGA1 KCNIP3 FBLN7 NES SPACA6 MMRN1 RBPMS TGFBR2 BDKRB2 GBP5 VCAN GPRIN3 LTC4S RHPN1 GPBAR1 NPY1R ZDHHC23 CDO1 MUC1 ADD3 TAP1 PSMC3IP NOL4L FBXL22 GLIPR1 PDIA4 SOX12 EFNA5 VSTM4 LDAH RHOB MAMDC2 WASF2 SLC67A1 ARHGAP4 SEPTIN4 SLC25A29 RAB27A CDC42BPB BTN3A3 WWTR1 IER5L VILL ITPR1 PARM1 SFI1 TAOK2 DACT3 CDC20 CTTN ADGRL1 SLC5A4 SCARF2 ADAM15 ATP8B4 ITGA8 VIT NPTX2 BAIAP2 CEP55 AKAP12 FZD6 DPP4 AKT3 PTPRF TCF7L2 ARL4C BMP2 RECK DLL1 BLNK MINDY4 ABHD6 GPR34 CD248 ZNF707 PLEKHG2 FSTL3 ACTG1 P3H2 PLA2R1 DNM3 C1QTNF2 HEPH TMEM200B TMEM200A MAN1A1 PIK3R5 KCNK3 SDC3 SCRN1 CD276 TSPAN14 CBX6 SLC29A3 APOD S100A4 ITGB4 CARD10 TRABD2B PCDH19 RGS7BP PSD4 FBLN2 C1orf198 GLT8D2 NAB1 TRAF1 NET1 HYAL2 CNOT12 CMIP S1PR1 KIAA0753 EXTL1 CDH5 STOX1 FYB1 PLAUR APOLD1 PI16 CDC25B SERPINB8 PHETA2 BASP1 EEF1AKMT3 ARHGDIA PECAM1 MARCKSL1 TGFB1I1 PRXL2B ALOX5 NTRK2 TK1 SMAD6 SORL1 ELN KDR MEF2B STAB1 DLC1 CERS4 LRRC4B BLOC1S3 RBPMS2 CLIP2 APOL3 TAL1 PARP8 NIPAL2 MAN2B2 NPR1 LPCAT4 ACTG2 TBX18 VAV1 ADGRA2 PLEKHG4 SPARCL1 ITGA11 MNDA CYS1 RYR2 ABRACL CATSPERG CH25H CYP26B1 SNX18 ATG16L2 CDH23 LDOC1 PTPRO DDX39A LTBP1 ZNF625 ENO2 PYGL PHGDH ANXA5 ICA1 MAP3K8 NECTIN1 C3 NHSL2 YEATS2 ROCK1 STAMBPL1 COL14A1 TEK LRCH1 DAP SNCG IFI27L2 CLCN1 PRPS2 CD44 CSPG4 HAPLN3 DHRS7C PROCA1 TRPC1 SHISA2 SMIM3 NACAD CP GAB2 IRF8 CYTIP MPP2 CTC1 PTGDR CCND2 CD86 RAC2 SPRED3 CDC42SE1 CCDC102B CNNM2 GABBR1 PSD3 ARHGEF28 GATA2 SIPA1L1 CASP7 FOSB LYN ADRA1B CABP1 LMO3 AXL TRAM2 ARHGEF1 JAG1 SCARA3 NRN1 SHROOM4 GPC3 S100A11 AMPH FMNL1 TSHZ3 SLC35C1 IL4R COL3A1 ELK3 HHIPL1 TOX C6orf141 RASSF1 LAPTM5 PLOD3 ANKRD29 SLC8A1 PTBP1 SPIN4 CLDN1 PREX2 ELOVL5 MPZ ANKRD36 L3MBTL4 LEPR MYH11 PTAFR JAM3 MLPH SH3RF3 KCNE3 DOK6 IRAK4 PRTFDC1 TMPPE HSPG2 CASP4 MAP4K1 FOSL1 NEBL LFNG BIN2 MAP3K1 EXT1 CHSY1 C7 ULK4 PDZD2 CD151 CHST14 VAT1L ZFYVE28 SOX18 ATP10A ARHGAP33 IKZF1 NT5E ALCAM CCDC40 EPHA4 RRAS SGCE GMIP HLX FYN XXYLT1 DCLK3 NCOA7 JAK3 MATN2 MSC KIF26A CMTM6 ATP1B3 MMP16 TAGLN PXDC1 FAM117A ARL15 EFCC1 CARD11 SAMD11 CD93 PRG2 ANKRD50 BGN TMEM87B ACAN CDH24 INAFM1 ADRA1D ECT2 STX2 FBLN5 ENPP2 AMOTL2 LHX6 STARD9 IL17RA SAXO4 EPS8L2 CTTNBP2NL ZNF618 BTG3 ISG20 GALNT4 EXOC3L2 PLXNA4 CAVIN1 ACTB YWHAH KLHL42 BST1 KL CRYBG1 OAF ATP8B1 CBX2 FCHSD1 SNAI2 SEMA3G ADAP2 HPS1 CADPS2 S1PR2 BAX PDZRN4 FAM43A FBXL7 UNC93B1 EMCN GIMAP7 PLA2G2A ERICH1 NID1 NAV1 CALML6 NPDC1 ITPRIP SHROOM2 HECW2 ERF DOK2 GALNT6 ANKRD13D EVC S100A6 PROS1 F13A1 CACHD1 CCRL2 C1QC SCN5A SUSD1 LRRC4 CLIC2 CRTAP PLEKHG1 C1S ATP1B2 PLK1 SERPINI1 PDZD4 RNF24 PIP4K2A EYA2 GPR173 PIK3C2A FZD1 ROR2 C1R ILK MEX3D COL5A2 CHPF2 EPB41L3 ZNF217 PELI2 CEP135 PRMT2IP TUSC3 CAMK1 TMEM45A P2RX4 B3GNT9 JAM2 ARSD CD34 RAP2B TLN1 ELF4 GPR4 ESPL1 TENM1 NXPH3 CARMIL1 TMSB10 EPSTI1 C11orf96 MYD88 ADCY3 EPAS1 GBP1 GIMAP1 ABI3 FGR SV2A ARMC2 HID1 CCDC194 APOBEC3G CD109 ALS2CL EVA1C RBP4 KIAA1755 PLSCR1 MYEF2 SERPINF2 ELMO3 DRAM1 LRCH2 CPAMD8 KIF23 XYLT1 MAML3 GALNT18 STOM GJA4 FOXS1 PKD2 HIC1 BTBD19 TACSTD2 SCN3A NR5A2 IGF2BP2 MARVELD1 ACP5 FES CYBC1 SLC12A7 CFH ZNF624 F2R LRP10 TIMP1 BRSK1 ZBTB46 EMP3 RNASE6 RAI2 MICA COL1A1 C8orf88 CHSY3 CMKLR1 CREB3L2 RUFY4 NOTCH3 ITPR3 C5AR1 PCOLCE GDPD3 SULF1 ARHGEF26 MDGA1 CABIN1 PHLDB3 PPP1R18 ABR PRRX2 PFN1 CASTOR1 OVGP1 NTN1 RARRES2 GLI3 SWAP70 TCN2 ISM1 CSGALNACT1 SOCS2 ELFN1 TRPC6 INTS6L EBF3 PDGFD KIF5C NECTIN2 SELP DOCK1 TMSB4X SNTG2 NOSTRIN ADGRG1 PTH1R APLN PDE11A SP100 LPCAT2 PRF1 TIPE3 MYOCD CD37 CELSR1 TSPYL4 PIK3CD TLL1 SIGLEC1 APOL1 DPY19L1 SBSPON COLGALT1 PTTG1 GCH1 SLC5A3 RAD51D LIMD2 SLC2A1 MAML2 TGIF2 ADAMTS2 LXN PCYOX1L GBA1 OAS2 MGAT5 SLC6A1 CST3 CYB561 ZC3HAV1L LSR TBC1D16 COX6A1 RNF213 MEOX1 HSPA12B SPAG4 TSHZ2 ABHD17C PARD3B OMD MEDAG MYL9 RUNX2 NAGLU CD163 CGAS HPX NCS1 TMEM107 NOD1 ADAMTSL1 NHS ANO1 HRCT1 FUCA2 SOX13 MRGPRF PPP2R2B FGF7 COBLL1 GJC2 VASH1 EMP2 NPPA LTBP2 LAG3 EDIL3 CHRDL1 BEX4 DERL3 ECM1 TTPAL TMEM98 RAB8A SFRP2 FADS2 CDH8 ACKR2 WWP2 APLP2 DOK1 CACNB2 ARHGEF5 F3 DCLK2 TRIM6 KCTD15 TRIM47 PLPP3 PEAR1 GASK1B MYCN ANXA2 LAMA4 HOXB2 YWHAQ MFHAS1 ETS1 CIDEB DLG4 SLC75A1 GSN GLB1 SLC6A16 FSTL1 KCNE4 PML MYBL2 MEOX2 PTK2 TRIM4 NRBP2 MAP7D3 COL5A3 SHROOM3 TMTC2 CYTH2 CHST2 ATXN3 VWCE CDC14A CD300A OR51E2 CDK1 ARFGEF3 PELI1 PTGER4 THBD ARHGAP27 ANLN TRIL DLL4 ARHGAP26 ZYX RBM47 RFX2 CEP170B COL9A3 ACLY FASN MICAL2 PLIN1 PABPC1L MINK1 EPS8 FAM107B F11R CNN3 OLFML2B PDE2A PITPNB CPXM1 SPTBN1 LRP5 PKN3 PRMT6 EPHB3 MERTK MYRIP WWC2 SSUH2 UGDH EFEMP1 ELAPOR2 CSF1 TWSG1 FXYD6 CYTH3 FBLN1 CSF3R TRPV2 SPON2 USHBP1 ATP2A3 CORO1A CYFIP1 GINS3 PCGF2 ARHGEF40 RASIP1 PGAM2 SUSD2 RCAN3 CCDC120 KCNMB1 SLIT3 SLC2A6 MFNG SH2D3C FEZ1 TRANK1 VIPR1 TPK1 ADAMTS5 SOX17 RHOJ SH3BP4 PLTP PURG LPP SCARF1 DGKA TNFSF10 EEIG1 VCAM1 IFITM2 RASSF10 LYPD1 STX11 APOL4 ACKR1 GAS2L1 MALL SYT1 TRIOBP DNAAF9 ARHGAP31 PDE1A FLI1 TMTC3 TMEM100 PLCB4 PTGIR SERPINE1 SEMA6B LRRC45 CLIC4 DMXL2 EBF2 MTCL2 TYROBP ANKDD1A FLNA CCL5 CCDC89 LRRC10B NBL1 MUSK MAP1B FAM111A A2M NRGN TBC1D2B PAMR1 RAB34 RGS6 SEPTIN11 EIF1AY PRSS23 EVA1A CDYL2 SLA VSIR CLDN11 GNAZ PLOD2 GNB1 BTN2A1 CRIP1 CERS5 CTTNBP2 P2RX1 PTBP3 PRDM1 AKNA AIF1L DYNLL1 OSTF1 ARHGAP1 DEPP1 EPHA3 SH3GL1 GNA12 RNF152 MICALL2 C3orf70 TRIM56 ID2 PCSK5 CTSO GNLY ADCY4 TMEM74B C1QA AGER UNC45A FZD2 LCP2 CNR1 NTRK3 CLCF1 KLF2 WWC3 EFHD2 ADAM33 TINAGL1 FMO5 PYCARD MFAP5 CCDC184 ITGB1 PDLIM4 PALM HACD4 RP2 B3GNT8 TAX1BP3 CNTLN ZC2HC1A CDC14B TRIM22 RGL3 TANC1 NAB2 C1orf115 MGP HBB IER2 CYP1B1 PODN C1QTNF7 RAP1GAP2 PSTPIP1 LIMS2 LY6E KANK3 SDC2 RASAL3 SEPTIN8 PKP4 MTA2 SLC37A2 DACH1 BEX3 CCND3 MYO1B CAPG GLIS2 FAM234B ENTPD1 TNFRSF25 NEK3 PHF11 OAS1 MLKL RNF135 NRARP GIPC3 FUT4 SIGLEC9 CDC42EP1 HEYL MMP19 TMED8 LRRC8C DSE LCN6 PTPN9 FRMD4A E2F5 CCN3 ADAMTS1 EGFL8 ADRA1A MAPK11 PRKCH DENND1C BUB1 VGLL3 RASSF2 UNC5C PGF UTRN NOTCH1 COL18A1 SCARA5 TTC21A SHKBP1 NPTXR RASL10A PMEPA1 SSTR1 TRAF4 SEMA4C INMT SALL2 COL4A1 PTPN6 TRIQK H1-3 FAM107A CHGB GNA14 TMEM51 SGIP1 ARAP2 TWF1 ITGB3 NRP1 DNM1 SLC23A2 VSIG4 LIPG SUMF2 CRIP2 CLDN7 LGALS3 FAR2 DCUN1D3 GABRE CD4 STING1 TRADD ASPN PDE3A CORO7 IFIH1 ASAP1 PDCD4 MICAL1 CORO1B FAM171A1 LMBR1L PDE1B PLCG1 CASP6 NHSL3 TNFAIP1 CPXM2 ABI3BP SPRY4 SLC25A1 TNFRSF10B PTPRB SLC12A9 CCDC68 OAS3 EHD3 PLCB3 COL16A1 CASKIN2 PIK3AP1 PRRG4 MB LOXL3 FREM1 FOLR2 OSR1 DENND6B HEY1 CMTM7 SLC2A10 PTGER2 SMIM10 NDC80 IL17B PCDH12 ZNF792 MRTFA EFNA1 ALDH18A1 RASL11A MYC PODXL PAPSS2 KIF7 TCP11L1 LAT ACTN1 DAAM2 AMPD2 MSH5 GSDMD LCN10 PDCD1LG2 HIF3A VASN KIFC1 TP53 ROBO3 CFI PLLP CD302 SDK1 CACNB3 HIP1 TENT5B B3GALNT1 TMEM35A KDELR3 TBX2 TTC39C AGMO TSPAN18 CKM ARF3 COL5A1 ENG PTPN12 ASB9 PRELP CYP7B1 ITGA3 GNAQ HACD2 EPB41L4A PAPLN FAM124A TIE1 NCF2 CDCA4 STC1 CPNE8 DAAM1 IQGAP1 TUBB6 DOCK6 TPX2 GPAT2 PFKP GREM1 TPM4 ZNF83
